Paper: PMC12896866
Source: Rummagene, which extracts columns of genes from supplementary tables. Genes are given as human symbols even where the study used another organism, and not in the table's order.

Column: foods-15-00538.nxml-Table_3-ID
Genes (6): C6orf47, CLIC1, PRB3, GPANK1, MSH5, BAG6
